Paper: PMC11366613
Gene lists read by software from the paper's tables and supplementary files (Rummagene). Names were converted to human gene symbols, whatever the organism studied; row order is not kept.

Column: fimmu-15-1391218.nxml-Table_1-Gene
Genes (14): CD14, CTSB, CTSS, CD74, S100A8, TLR2, PLAUR, MARCO, IFNGR1, FCER1G, CSF1R, CYBB, IL1B, MSR1

Column: Table1.xlsx-Table_S5-Supplementary_Table_5_Differential_gene_expression_between_the_LN_and_healthy_control_groups
Genes (1860): ANXA6, PPP1R2, TAF1, NAGA, NT5C3A, RPL3, QSER1, LAIR1, IFIT2, RPL5, NCOR2, SAMD3, SAT2, HIP1, KMT5B, GRK6, CD180, MYL12A, FBXO34, FXYD5, ARID3A, P2RX5, TRPV2, APLP2, MGST3, OASL, IFI44L, RNF187, CNOT4, PRR4, XAF1, SMC6, CXCR6, RALA, PHF23, GRAP, ZNF358, JDP2, RNF10, SMAP2, GGCT, GPD1L, RCAN3, TKFC, FOSL2, PPFIBP2, ATP5F1D, MICB, RPAP3, CHN2, CCR2, ADI1, RPL29, STK39, DDAH1, BPTF, FOS, ALDH6A1, RBM6, APC, CSNK1E, DAXX, HSPA5, VAMP1, HYCC1, DUSP1, BEX4, TLN1, CTSB, ATAD2B, PSMD14, BTN3A3, SGK1, EIF1, RNF130, AP4B1, BARD1, SPIB, ZNF92, TMEM156, CNDP2, ACSS2, PER1, VKORC1, KIF13B, IL6ST, SPTAN1, CD302, HERPUD1, CRELD2, FCMR, PCK2, SMS, GCC2, DOK2, ABHD3, HADH, ERAP2, CD52, ZDHHC7, YARS1, SLC1A5, EIF5B, CLCN5, CPQ, UBE2J1, SERPINF1, PLAA, PEX39, ADGRG5, MZT2B, MRPS14, DPP4, LBH, MRPL10, BTF3, ITSN2, PBRM1, ORC2, ACSL6, BLNK, PBX4, EIF3L, GPR160, BCAT1, NUP88, GSS, PARP12, SLC11A1, GIMAP4, RPL7A, TXNDC11, NOP2, ITGA1, CPD, CAMK4, MAOB, PPP2R2B, TSC22D2, FBXO32, SFXN2, CHST2, RNF41, SRGAP3, FAM117A, MSRA, PPP1CB, SMC3, KIF2A, CLIC1, CRY1, FOXO3, PRKAB1, MEX3C, PDCD4, RBM41, TBC1D2B, GATAD2A, AK4, C11orf68, WDFY1, DLD, PTPN6, USF2, STXBP2, SASH3, C1QC, IDI1, FAM149A, EIF3E, GOLGA3, NUP210, RAB8B, ZNFX1, UBR4, ARFGEF1, USP2, PATJ, TOR3A, EIF4B, MT1X, SMARCAD1, NFATC3, CCR7, AKIRIN2, RUNX3, KLRF1, ACY3, TNFAIP3, APBB1, RASSF4, RIC8B, RC3H1, FKBP8, CCDC88C, ZNF875, CD38, AGXT2, LRRC75A, MACF1, DDX20, ARAP2, AARS1, NCF2, CMPK1, FBH1, S1PR5, WWP1, INO80, SLC43A2, ZBTB16, CD163, CCNH, ADIPOR1, RIPOR2, TIMP2, CPNE5, ICAM3, METTL3, ELF4, ANKS1A, NMRK1, VDR, SRPRA, CST7, HOPX, IRF8, ASS1, EIF3I, SAMD9, KRABD5, FBXW7, ATP10A, ADA2, STAT2, CDK16, CFL2, MUS81, CCL4, TNFAIP8, SERPINA1, CLEC4E, ABHD14B, KIF16B, GBP5, FMNL1, THEM4, B4GALT5, HDAC6, SF3B1, HDAC1, IL2RB, PATL2, ZBTB46, CHST11, AUH, TUBA4A, ANKH, QDPR, GCH1, HDHD3, DCLRE1C, C11orf24, MRPL42, BNC2, DDC, CREBL2, SLFN12L, NDRG1, DOCK4, ATP2A3, ARHGAP5, PARP14, RALGPS2, CAMK2N1, NFKBIA, TSEN54, CLEC7A, VCL, SPECC1, NUAK2, PRKRA, ERRFI1, LAIR2, CAPG, LNPEP, CMPK2, SPEN, NAA16, DPYD, CYBRD1, TRAPPC10, PICALM, CAPN2, ATXN7L3, NNT, MS4A7, BTN2A1, IFITM2, FAM177A1, TAF2, USP1, CYB5A, PRF1, CDKN1A, NFIA, FILIP1L, SP100, CUBN, ANXA2, SDF2L1, TMEM154, KCNJ15, NKG7, RABEP1, MYO1F, IDNK, UTP14A, ENOSF1, RIGI, ANKRD13A, RNF5, DDX10, SETX, RNF135, GPR171, ESF1, RALGAPB, PIK3R1, WDR1, SRRM2, PDK3, RNASE6, BCOR, GLRX, RHOC, CMBL, APMAP, GRB10, PTPN13, RSAD2, LTAP1, ACSL1, AKIRIN1, SPIN1, ITGB7, C11orf21, CX3CR1, SRGAP1, ZDHHC13, LARP4B, ACYP1, SLC25A33, RPL18A, PRKCB, GATM, PRRC2C, STARD7, PDE4B, SHISA5, ZSCAN18, ITM2B, NDUFV1, VASH1, LARP7, ARHGAP45, FANCL, NPRL2, CD244, MORC3, CXCL16, CTCF, FUBP1, BRWD1, GOLGA4, PRR5L, EAF1, EPRS1, SFT2D1, PIK3IP1, TBX21, MRPL16, MRPL48, ENDOD1, RAC2, ZFC3H1, NFIC, ADAR, SGSM2, C16orf54, OAS1, DOK3, BTLA, CDC27, AGTPBP1, ZFAND3, B3GNT5, SLC4A7, ELOVL6, SLC37A4, YBX1, TOMM20, AGO2, MT1F, STAMBPL1, PLEKHO2, ACO1, LRP1, CDC40, SH3BP1, PDXK, ST8SIA4, SRRT, ENTPD5, RASGRP3, ERBIN, PCED1B, CLIC4, ERN1, PDIA4, CAST, GATD3, CHST12, TBXAS1, MSH3, SNX27, VSIG4, GIMAP5, PHF2, RFTN1, MIMS2, RAB20, USF3, NPAT, STAT3, NUP62, SBK1, PARP9, SOD2, ACTN4, PNPT1, TTC1, CAT, NPC2, TAMALIN, ZNF618, ANAPC16, SLC7A6, ITGAE, BAZ2A, RNMT, TLR7, SLC25A39, ABHD15, CNOT6L, TNFRSF21, HSPA1A, PRKAG2, HEBP1, FLNA, BNIP3L, BIVM, SOCS1, TRIM38, HEG1, PFKL, BHMT2, DENND1C, STRN, ARID4B, ZFAND1, NCOA3, SLC35C1, TK2, ORAI1, SDHC, ZNF83, PRKD2, APOC1, PCMT1, PTPRCAP, DDX23, MRNIP, SNRPD3, IFI44, TSFM, CRYZ, RPL10, CEP78, RBBP7, CRYL1, TXN, UGDH, EPB41L2, TRAFD1, FAM43A, NOL4L, CCDC198, RASSF1, DAD1, SS18L2, ITK, EMP3, C3AR1, URGCP, ELL2, CHP1, CDK2AP2, MANEA, ADD3, EFHD1, SESN1, TGFBI, SFMBT2, RIN3, IFI16, MPV17L, SUCLG1, GPNMB, RTF1, TPT1, PPM1G, HAO2, GALM, ZNF503, MBNL2, TRIB1, PIM1, EHHADH, COMMD1, PDGFC, CCND1, TMEM131, CD55, GPX1, COL1A2, ABCF1, RAB31, GNB4, PRDX3, RASSF5, TFEC, TOMM7, ARHGEF18, ANKRD12, RPS6KA2, PLAUR, ESCO1, MX1, KLF2, BOD1L1, DGLUCY, FARP1, TBC1D10C, MOB3A, CCDC91, OAS3, TRIM11, SCAMP2, PDE8A, MCM5, BTN3A1, TOPBP1, RFX5, TIPE2, SHMT1, LAG3, ANPEP, RSL1D1, DIP2C, BTN3A2, PWWP2A, NPC1, LRRK2, USP36, ZNF189, SLFN5, MIOX, NUDT5, SLC25A20, SMC1A, RPL36AL, IKBKE, TRIP11, GABPB1, SLC1A3, PEA15, TNFSF8, GTF3A, NDRG2, LCOR, BAX, PAH, FKBP2, RPL4, GSN, ATRAID, BAIAP2, RGS1, LDB1, ZNF551, ISCA1, METRNL, LDHB, HERC6, ETS2, RAB29, IKZF2, PLXND1, SLC61A1, DPH5, CREM, FCHSD1, CLSTN1, KLF9, NOAZFP, FCGR2A, SLA, PDZK1, PERP, CYFIP1, IFI27, NUCB2, RPL13, MAGOH, ADAT1, LYST, RNF144B, CTSW, FGFBP2, C1GALT1C1, CD27, ECHS1, PHYH, IFI35, CALHM6, TNFSF10, RAB11FIP1, HNRNPA1, SKIC8, BAG3, GK, CCDC88B, BTBD7, SH3YL1, ESYT2, CHD4, FCRL6, ALDH4A1, CREG1, VASP, PTAFR, DENND4B, ATXN1, SELENOP, ST6GAL1, PDE4D, FCGRT, PRRG4, CTTNBP2NL, RPSA, RASGRF2, CXCR4, EEF1D, MAPRE2, RLIG1, BRD2, PLD4, NFATC2, RPL22, PIPOX, MITD1, DNAJC10, AIM2, IFITM3, MAP3K8, FOXO1, STRADB, KRR1, C12orf75, VEGFA, SMURF2, SLC2A4RG, N4BP2, IL1B, EIF4E3, UHMK1, IFITM1, GTF3C1, CD19, APOL2, ITGAM, SMC4, SPATA13, HNF4A, HABP4, STX3, UBE2L6, ALCAM, KLRG1, SYTL3, EXOC8, DDX46, CPVL, HMGB2, TOGARAM1, MS4A1, CFAP298, NHERF1, IL7R, MTRR, PFKP, RPS3, LSM4, HNRNPM, RNF167, PAPOLG, MFSD1, UNC93B1, RGCC, CD86, HSPE1, LYZ, FCRL3, COX17, ST3GAL5, SREK1, TASL, CYTH4, MCM3, ELP5, TCEA3, PARP8, ATP8A1, DTNA, ACOT7, PRDX4, GTPBP1, TTI1, R3HDM4, PLEKHA5, EIF2S3, CLPP, TMX2, AKAP9, WASF2, CD37, DGKZ, IL18, TEPSIN, CD164, CMIP, CD22, HIBADH, HLA-A, METTL9, PLCG2, RNGTT, HSBP1L1, DST, MRPL57, MGAT5, CCNG1, ALDH1A1, LASP1, TOX, S1PR1, TLN2, PPP3CC, PRCP, MPST, FAS, STK38, TCEAL3, USP33, CCT7, PPIL2, NCALD, CINP, RRP15, TOB1, APBA2, NLRC5, HAX1, PSMB8, UTRN, ZBED5, RNF152, GZMA, EEA1, CCDC93, ST3GAL6, MGAT4A, SLC40A1, RBPJ, NHSL1, GPR183, NUDT3, REC8, RETREG1, ALDOB, PTGS1, NUDT16, KCTD12, ALDH2, PRKAG1, CAMTA1, GLCCI1, LARS1, SMG7, EPB41L3, DDIT4, SLC22A8, PIH1D1, TP53INP2, GIGYF2, UBTF, HLA-DRB5, SEPTIN11, SLC4A4, PRG4, SIT1, GGH, CYLD, RGS14, CD79A, KCNMB1, ARHGAP18, MX2, B4GALT3, SRF, ALDH8A1, RUNX2, ZRSR2, GMPR2, CRTAP, DHRS4L2, JAK2, SNTB2, PDP1, RSF1, CEP85L, HERC5, EIF1AX, RCAN1, NOTCH1, LCK, SMARCD2, CASP10, APOE, TFCP2L1, MBP, PLAAT4, CEP135, CMTM7, MYOM2, JAML, ENPP1, JOSD1, SLC75A1, FTH1, STK10, NFAT5, SLCO2B1, SH2D1A, PPHLN1, MAST4, PRSS23, RAP1B, PDIA6, PLBD1, SETD7, WDFY4, FKBP3, BDH2, TMC6, LYSMD2, ADISSP, UNC5B, MEMO1, F13A1, ARHGEF2, RAP1GAP2, FABP1, KIAA0513, DYNLL1, GTPBP6, OTULINL, LGMN, PELI2, HMGA1, KHK, EPSTI1, ECHDC3, ITGAL, CLEC10A, TRAF1, LIMA1, CBX5, RILPL2, RBBP6, SETD5, DHRS3, TMEM62, AHR, BEX3, TOM1, TRABD2A, OMA1, EED, LFNG, LPAR5, FAM13A, LGALS9, NSD3, ATR, SNX30, KLF7, ACAA1, CEP350, TUT7, AGPAT1, GNA13, DTNBP1, CHDH, DTHD1, CAPS, TKT, GPX4, LRBA, TRAF3IP3, MPC1, VAV1, ITGB1, ACTR1A, RDX, FAM20C, RBMS1, CLIC3, TANC2, UGP2, SAFB, CELF2, SAMSN1, PADI2, RPS14, HSDL2, TAPBPL, DYNLT1, SLC22A12, SDCBP, MTHFS, FERMT3, HSPA6, EIF4G3, TMED9, CD79B, LYSMD3, ADCY7, DRAP1, NAT8, ATP6V0E2, SC5D, SRPK2, UCP2, UROD, IL13RA1, ZNF839, HSPA1B, SMIM24, CTTNBP2, CD40LG, APPL2, SLC16A10, SLC15A4, HDAC2, U2AF2, SH3BGRL3, CPNE7, LGALS2, UBR1, FRYL, GLYAT, RNF149, B3GNT2, MAP3K1, ZC3H12D, HGSNAT, LMAN1, EEF1B2, TMEM14C, PKP2, OGFRL1, DHCR24, METTL13, ARHGAP24, ATG101, RPL39, SLCO3A1, CDC16, ST13, PLIN2, TDP2, C1orf21, PPT1, SCLT1, EPC2, EHD1, HSPD1, TIMP3, TAF4, IRF2, PSME2, NUP58, SLC31A2, CDKN2D, CSGALNACT2, UBXN2B, RASGRP1, TSPYL1, ESYT1, IRF1, TAOK3, NFIB, MAP3K13, KDM6A, MAFB, FIP1L1, RBM42, DPYSL2, SLC25A5, SEC14L1, DDT, JMJD6, GZMM, HIPK2, CCDC12, TES, DNPH1, LRP10, PDLIM1, ECE1, NMI, GRINA, EAF2, IQSEC1, P2RY8, LPCAT4, SF3B4, ZNF107, PCNX1, SLC25A25, SHKBP1, KIFBP, SLAMF7, CSF2RA, KPNB1, NCOA1, LDHA, TCOF1, PDS5B, CNN2, H2BC12, BDH1, BAZ1B, SVBP, SURF6, CAND1, JAZF1, CACYBP, NAT9, SP4, KLF12, SOAT1, SYNE1, RPS4Y1, PHF11, NEDD4L, LBR, ZCCHC2, ARRDC1, RAP2A, RBM10, INSR, CXXC1, TRIM69, HOOK1, TMEM248, CEBPD, BTG1, TMEM60, IFIT1, SEPHS1, TSC22D3, KLF4, LDLRAD4, CLN8, RBP5, ISG15, HVCN1, CD3D, TOR1AIP1, POU2F2, APOL6, HPD, CLK2, FCGR3A, PCBP2, CEP68, PRXL2A, CYTIP, SRGN, ZNF652, SUB1, BATF, FTL, OPTN, COMT, RNF157, HTATIP2, FCGBP, ZEB2, G3BP2, PDZK1IP1, SPG11, SAP30, IFIT5, FGD4, FKBP5, SLC7A7, PHC2, GPR34, IFNAR2, SNX9, FOXN3, MT1G, AKR1C3, ST8SIA1, ZC3H12A, PAFAH2, FNIP2, ABCC4, RPUSD3, PALLD, ARID5A, NCK2, ERI3, HIVEP1, USP24, C1orf56, ZBTB7B, ANKFY1, HTRA1, ARL6IP5, COQ9, ITGA6, IMPA2, ZNF142, GADD45A, CD63, AIF1, ATRX, PGGHG, PDK2, GFOD1, SNX20, UBA6, NOP10, TPR, HSPB1, SMARCC1, C1QB, SLC7A5, CDC5L, COPE, DTX3L, MOV10, ACADSB, CASP8AP2, PAX5, NMUR1, POLR3K, ZNF770, HNMT, RNF115, TOP1, BHMT, RGS2, DCTN4, PRDM1, IRF4, DAB2, MYO9B, DDX3Y, SUN2, CIRSR, RAB37, ERLEC1, PCBD1, ZFHX3, DISC1, GLUL, CD47, HPN, YOD1, BCL11A, TLR2, ATP1B1, SH3GLB1, JAK3, VDAC2, CAMLG, LMO4, SAT1, GALNT11, TXNDC17, ERF, MCTP2, CARMIL2, GLO1, NR1H2, CCDC186, TREM2, SLC7A8, TPP2, PYCR2, IL16, SOCS3, UBE2N, ITGB1BP1, SNX11, HDAC7, IGFBP4, DCAF7, ZFAND5, PARP15, AHCY, SLC35F6, CALM3, AKAP17A, UPF2, LRIG1, SPON2, TMEM250, DIAPH1, IL10RA, WWC2, SAMD9L, SARAF, ARHGAP30, IL1RAP, C21orf91, SRCAP, SLC5A12, AIFM1, MS4A6A, CEMIP2, FBXO25, PLEK, BBOX1, GPAT4, ACSM3, F8A1, DPYS, PLXDC2, REST, CLMN, DYRK2, OFD1, ZNF292, ZC3H11A, FAM241A, DMWD, CCNI, ITM2A, CPT1A, OGT, IQSEC2, FPR1, SH2D3C, SYTL1, C1QA, IL32, DDX60L, C1GALT1, GSE1, SH3BP2, NFKB2, VSIR, GPD1, USP28, C19orf12, NUB1, COX7C, SEC24A, ACTR3, CPM, ASAP1, RAB11FIP3, FBXL5, PRAF2, TIPRL, MCM6, PSMA3, GRHPR, RAC1, TTC7A, SP110, SKA2, JADE1, FMO4, JCHAIN, BANK1, ESD, ARHGAP35, MED21, MAFF, GBP3, BNIP3, LENG8, CIRBP, TARS3, NACA, RTP4, STAM2, PABIR2, CDC25B, CLEC4A, PYHIN1, GYPC, SPPL3, IFI6, CD82, CUX1, RNF11, DNAJB1, NARF, TBK1, PBLD, PEBP1, ZDHHC18, NR4A3, ZCCHC14, N4BP1, STK17A, CCND2, CTR9, PCK1, SIPA1L1, RPS25, GORASP2, DYNLT3, TMEM176A, ZMPSTE24, TC2N, FAHD1, CD93, ECI2, EIF2AK2, KHNYN, ZFR, PTPN11, ITSN1, TRAK2, UQCRB, CCDC85B, TPST2, RPS2, GBP4, EFHD2, SPATS2L, RAB30, NLRP3, PGM2L1, RPS7, UBE2J2, OSBPL5, LILRB4, FN1, KDM7A, PPP1R9B, PRKAR2A, MAN1A2, BST2, TGIF1, CXCL14, PHF21A, PDCD10, FGL2, EGR1, FCHO2, TMEM131L, CCR1, SPI1, AUTS2, PRKD3, SEMA4B, TANK, SETDB2, LYN, JAK1, LDLRAP1, MCOLN2, TPI1, ARHGAP17, MIDN, SHFL, ICAM2, PFKFB2, UBL3, VPS35L, IL2RG, ZNF331, PIK3AP1, EEF2, GPX7, PTGER4, GNAQ, WDR33, SSH2, TLE5, LAX1, MME, TNFSF13B, TST, GBP1, PPP1R16B, FRMD4A, DNAJB14, VPS51, PABPC4, ARPC1B, IRAK3, ATXN7, ACVR1B, SORBS3, RPS15, GLUD1, PPP1R18, SPTBN1, CD3G, BCL9L, CCL5, NSA2, DAPP1, HLA-DQB2, PRR13, HIVEP2, RNF111, XRN1, CPSF4, SESN3, PRKX, NIN, NR2F2, EOMES, CA2, CXXC5, GPX3, PARP1, HNRNPR, ACSM2B, NSD1, MT1E, ZNF827, RAD50, CD4, RFLNB, GNPDA1, IFIH1, BKGD, ZFAND2B, SLFN11, IL27RA, MOAP1, SEL1L3, SEC11C, PDE3B, BPHL, WNT5A, IRF7, MVB12B, GMEB1, TSPAN17, ARPC2, STAB1, THEMIS2, RHOF, APOBEC3C, CD2BP2, BLCAP, NOP53, CDIP1, DENR, CHPT1, TIGIT, PIK3CD, TXNIP, SSBP3, CLEC5A, ALDH7A1, SPN, DENND5B, SERPINF2, ST3GAL1, NAPRT, OCIAD2, ANKRD22, LY9, RNF168, SCML1, SYNE3, ZBP1, LEPROTL1, GBP2, NEMF, ZDHHC21, CYP2R1, IPO13, PARP11, GNPTAB, ARL4C, LTB, GAA, LUC7L, VPS29, SYAP1, PNRC1, GOLGB1, TAP1, TCF4, MXI1, PTPN4, APOL1, PSD4, LY6E, RFX3, STAT1, TIA1, HSP90B1, AP1G2, SORL1, WASHC4, HPGD, TAF1B, CEP290, RIDA, SGK3, CSF1R, YIF1A, LIMD2, PTP4A1, RC3H2, SETBP1, IER3, SP140, PALD1, TIMP1, MAPK14, GAPDH, TCF3, MAT2A, DDX60, RGS18, SACM1L, PTH1R, IL18R1, PRP4K, TGFBR3, AUP1, APOBEC3G, CDKN2C, LPCAT2, PLK3, PLCB1, OSBPL1A, KDM4A, PIM2, A2M, GIPC2, GNG2, CSTB, SSBP4, PPP1R3B, MMP24OS, GZMB, KIAA1191, HK2, LILRB1, PEPD, TP53BP2, UGT2B7, RBM47, USP48, SMAD7, FN3KRP, SLC5A3, GLRX5, FMO1, IRF2BPL, GOPC, TNIK, AIG1, ZNF318, KLRD1, GPKOW, STAT5B, RPL26, FXYD2, EPAS1, CD247, STING1, ATP6V1B2, AGK, PCNX2, BIRC6, LSR, ALDH3B1, NOL8, ATP13A2, FASLG, ZFP36L2, MTCH2, HLA-DOB, AXL, LHFPL2, BTN2A2, CTSH, CHCHD10, ATF3, C12orf57, IFNGR1, NRDC, POLI, PTPRA, SYNE2, RSU1, RPLP0, EIF3D, NUCB1, KDM2A, CASP1, ZFP36, RSRP1, TLR10, DCXR, TGFBR2, PTPRC, MED11, TSLIG1, SETD1B, CYSTM1, TDRD7, NACC2, KIF21B, DDIT3, STRIP1, NIPSNAP1, XRCC6, UBE2Z, NAA50, CD68, SRGAP2, RAB4B, HACD4, FBP1, PRDX6, RBM15B, RHOB, NR1D2, SERP1, LSM14A, TMT1A, ICE1, GSTA1, USP34, AXIN1, EIF3A, TXNDC9, SLC39A4, HELZ2, ADAM8, CALHM2, GPR18, ABAT, CEBPB, IFNG, ARHGAP25, SH3BP4, RIN2, OAS2, GSDMB, GRAMD2B, DSC2, NIT2, LPCAT1, FAM111A, PIKFYVE, ANAPC5, LRP2, EIF3F, CALR, TM6SF1, SBDS, LTV1, TMEM176B, TRIM25, UBE2W, BIRC3, PFKFB3, ZBED4, OXNAD1, DUSP3, SLC2A1, PSMB9, POU2AF1, TTN, DNMT1, CST3, USP53, PDZD8, TPMT, NDUFS5, CHKA, AKR1A1, NFATC2IP, NEK1, ACIN1, KAT5, TRANK1, DSE, CDC14A, ADORA3, POLR1F, VNN2, HSD17B11, NFIL3, RPS18, PDK4, PDGFB, IQGAP1, SKIL, PILRA, BEX2, CYSLTR1, BLZF1, FNDC3B, CSF3R, TYMP, CWC27, ACAT1, ACMSD, RBMX, AKR7A2, HLA-DOA, SYT11, TIPARP, TIFA, TSEN15, PLSCR1, HSH2D, GTF2I, GABARAPL1, MPC2, LCORL, ADGRG1, TSTD2, KIF20B, RPS23, NIBAN1, WDR72, TRIM21, SSBP2, KMT2E, ITGAV, CSK, LGALS3BP, ZNF326, ZNF775, HIVEP3, C3, IFIT3, LSM14B, PML, CDC42EP3, P2RY13, GTPBP2, SELL, H1-10, DDHD1, ERC1, SNRPA, MSR1, LGALS1, LIMS1, RSBN1, GNLY, DIDO1, ID2, STAP1, HECA, GZMH, CARD16, RNF144A, MRPS6, ARHGEF3, TMEM179B, SNX6, PDK1, CRYAB, TSC22D4, SF3B2, GLYATL1, FCRL5, GIMAP7, RETREG3, KIAA0040, SH3TC1, ADA, LPL, QPRT, TMEM258, FCER1A, TBC1D14, SMIM19, KRAS, DAGLB, BTG2, MAST3, TMCC3, RPL24, SMG1, DYNC1LI1, PSTPIP2, ANXA7, ARPC5L, PLAC8, RGS10, ACO2, DOP1B, MVD, RNF213, TNFSF14, AK9, TRAF5, BRI3, PKM, PCTP, EBP, G6PD, MPHOSPH10, RAB21, ZNF143, CBFA2T3, ITGA4, SNX18, CTSC, RPS6KA3, TM2D2, IRS2
